Paper: PMC11882581
Source: Rummagene, which extracts columns of genes from supplementary tables. Genes are given as human symbols even where the study used another organism, and not in the table's order.

Column: Table_1.docx-0-Upregulated_Proteins_1
Genes (44): DCUN1D1 HMGN1 PTMA CTTN FTH1 OAS3 NFU1 IFIT2 IGLL5 CD9 COX15 TUBB6 OASL CHMP5 TGM2 IFIT3 GATM CAPN2 SLFN5 VRK2 IFIT5 DDX60 CYP51A1 PLSCR1 CD38 TBXAS1 COX11 ISG15 KCTD12 ACYP1 GMPR CLIP2 CNOT10 ARRB1 SERPINB10 IFIT1 MYO6 INF2 FKBP1A MARCKSL1 WIPF1 LXN PTGR1 CMPK2

Column: Table_1.docx-1-Downregulated_Proteins_1
Genes (15): SAMSN1 FLOT2 PSTPIP2 HLA-DOA MFSD6 FLOT1 DHRS4 ACSS2 TAPBPL RDH13 NT5C PIK3AP1 PRKCB MRS2 INPP1
